Paper: PMC10279945
Source: Rummagene, which extracts columns of genes from supplementary tables. Genes are given as human symbols even where the study used another organism, and not in the table's order.

Column: MCO2-4-e281-s001.pdf-2-Unnamed_0
Caption: Figure **S1**  Supplementary Information  Click here for additional data file
Genes (10): ADM2, AKNA, BEX2, BHLHA15, CMKLR2, INHBE, KLHDC7B, LURAP1L, SCN9A, STC2

Column: MCO2-4-e281-s001.pdf-3-Unnamed_0
Caption: Figure **S1**  Supplementary Information  Click here for additional data file
Genes (10): ATF7IP, C1orf174, EEF1AKMT2, FASTKD5, GTPBP2, H2AZ2, LYST, OXLD1, PLEKHA2, RAB43
